Gene lists read by software from the paper's tables and supplementary files (Rummagene). Names were converted to human gene symbols, whatever the organism studied; row order is not kept.

Genes (370): DEGS1, MGST3, MAP2K3, ENTPD1, CACNA2D3, GTF2I, NME3, ATP5PD, CSF1R, ELOB, LAMTOR1, NDUFA11, ADA2, IMPDH2, DBI, ACSL4, IDH2, RPS6, ATP5MC3, CDKN2D, PLPP5, ATP5MC2, CSNK1D, NDUFA13, LPCAT2, PIK3CG, SKP1, TNFSF10, GNG5, ALDOA, ATP5F1B, CCNB1, ITGB2, RASGRP1, PPP1R12A, FLT3, UGCG, CLIP1, PPP1CA, TKT, PPP3CC, SLC25A6, COX7C, SAT2, LEF1, DUSP2, NDUFA12, CDKN1B, ATP5ME, PLD4, UQCRFS1, EREG, PPP2R5A, PRKACB, NFATC2, DUSP6, MAP3K1, IKBKB, BIRC3, MIF, CDC42, SP1, DUT, GAPDH, LAMTOR4, CAMKK2, CUL3, COX7A2, IL2RB, PCYT1A, CALM3, CMPK2, ROCK1, ASH1L, ATM, FABP5, CERK, GLUL, HMOX1, NDUFA1, SAT1, TCF7, COMT, KMT2E, IL2RG, UQCRB, MAPKAPK2, GSTK1, NDUFA2, PRDM2, MCL1, NDUFC2, COX6B1, NDUFC1, GPX4, CREBBP, TAB2, GRB2, COX6C, ATP5MF, ATP5F1D, H6PD, ATP5MC1, SLC25A5, YWHAB, RHOA, GADD45B, CSF3R, SOD2, ATP1B3, KMT2C, TGFB1, PAPSS2, YWHAQ, DNMT1, RELB, SYK, USP7, UQCRH, ATP2B1, UPP1, GABARAP, CNDP2, IL4R, HSP90AA1, LDHB, ACTB, DUSP5, SRM, GSTP1, GLS, JUND, UQCR11, HACD4, ACSL5, PRKCB, DAXX, EP300, CD36, SLC3A2, ALDH2, PPP2R5C, ID2, IL3RA, KLF2, CAT, AGPAT3, FOXO1, YWHAZ, MTR, ATP5MG, ITGA4, SOS1, PRR5, UBC, NDUFB6, TCIRG1, PFKL, IVD, COX5A, COX17, TIMP1, ATP5PF, ITGA6, ELOC, NDUFAB1, PNPLA2, CSNK1G2, UQCR10, SLC7A5, RXRA, RPS6KA1, NDUFS6, GABARAPL1, CAB39, RAB10, SGK1, RASGRP3, CKB, VAV1, ACTG1, MAPKAP1, ATP6V0C, COX8A, PPP3CA, VDAC1, NDUFV2, IFNGR2, VEGFB, PGD, GNG10, NDUFB4, ATP5PO, COX5B, ENTPD4, MKNK2, DUSP1, CPT1A, CCNG2, TECR, MAPK1, CTNNA1, PTGDS, COX7B, RPS6KA3, ATP5F1C, HSP90AB1, ULK2, NDUFB9, NDUFA6, PIK3CD, LTA4H, HK1, ROCK2, NDUFS7, AHCYL1, APRT, THBS1, PKM, MAP4K4, RASGRP2, FLNA, PDE7A, ENO1, S1PR4, MAT2A, DDIT4, ASAH1, COX4I1, ATP2B4, GNB2, LDHA, BMP8B, TALDO1, HIF1A, RGS2, TNF, KMT2A, CCND3, ATP5F1A, ATP5F1E, IL6R, LLGL2, CALM2, PIK3AP1, JAK1, UQCRQ, RASSF1, MAPKAPK3, SMS, JAK2, PGK1, NDUFB2, MAP3K2, NDUFS5, ADIPOR1, GSTO1, EIF4B, PLD3, DGKD, LPAR6, ECI1, ELK4, RBX1, TIAM1, VASP, BCL2, PSAP, TAOK3, CD14, MGST1, ITGB1, ATP1A1, PGAM1, HSPA1A, NFKBIA, EEF2, SDHD, HSPB1, YWHAE, STK4, FOS, GNG2, SETD2, PIK3R1, SOS2, ID1, GNB1, EGLN2, MDH2, STMN1, LAMTOR2, BIRC5, PPA1, RRAS, NSD3, HNMT, AREG, FNIP2, GPX1, GNAS, NT5C, AKT1, TYMP, PDE3B, MAP3K3, HSPA8, TCL1A, CDKN1A, PPP1CB, HSP90B1, NDUFA3, HK3, CYBB, ACSL1, IL1B, LAP3, NME2, PTGER2, FLT3LG, IL7R, TGFBR2, IRS2, RBL2, NDUFB3, COX6A1, RAC1, NSD1, COX7A2L, ATP6V0E1, PLCB2, ATP6V1F, LPCAT1, COXFA4, GNG7, CDC25B, ATF4, ALDH3B1, MAP3K8, NDUFB1, TPI1, TBXAS1, YWHAH, ATP6V1B2, TLR4, NDUFB7, NDUFS8, NDUFB11, PTEN, EIF4EBP1, JUN, PDE4B, RAC2, TAOK1, PTGES3, TCF7L2, LYPLA1, ATP5PB, TBC1D1, DGKA, MYC, ITGB7, COL6A2, NDUFB8, CCND2, RICTOR, APC, LPGAT1, GNAI2, HADHA
Column: DataSheet_2.xlsx-Table_S5-Gene_Name
Caption: this study needed mechanical ventilation. The clinical characteristics of these patients are listed in **Table S1**  Click here for additional data file

Genes (1401): CCDC85B, USP9X, SEC14L1, ESYT1, RASSF2, PRELID1, DDT, GNG10, PAXX, SGK1, WBP1L, CMTM7, MRPL41, AKAP13, COX7C, MARK2, PSMD2, PDIA3, KMT2C, RNASEK, SERF2, RAB24, NDUFC1, MAP3K2, POU2F2, PTPN18, CEBPD, TLE3, PYURF, PPP2R5C, ZNF106, CHD8, CLIP1, NFE2L1, MRPS18C, LGALS2, MKNK2, CREG1, NCOR2, URI1, MYCBP2, ATP6V1B2, PET100, COX6C, CTSS, KDM1B, DICER1, PDS5A, RASSF5, RELB, LAMTOR2, BAX, TCIRG1, ARL4C, IRAK3, MICOS13, PSMA6, ATP5F1E, SNRPG, GIMAP8, ATP5F1C, PHF3, COPA, SMCHD1, ARL6IP4, SNU13, NCOA2, CD300LF, PTPRJ, CRIP1, HSPH1, CTSL, SIGLEC10, ATP6V0C, NBPF10, STAT5B, HERC1, ATM, TSPO, AAK1, ATP5PF, TRIM33, MT2A, ARAP2, IFIT3, TRAF3IP3, SERPING1, STXBP2, REX1BD, TNRC6A, TBC1D22A, BANF1, CEP350, BCL3, JAK1, ZBED11, MYDGF, MAP2K3, VCPIP1, CIITA, QKI, YWHAH, NEDD9, ZNF622, GLRX, NDUFS7, GRINA, TAGLN2, RSL1D1, MIDEAS, CHD2, TMSB4X, RGCC, HMGN2, N4BP2L2, ARID1B, GALNT10, PSME2, TMEM176B, HMGB2, REST, SLIRP, ITGB1, AGO4, REL, CCDC12, RNASE2, PNRC1, MYO5A, EVI2B, NDUFAF3, ARL4A, CARD16, YBX3, KLF13, C3AR1, GSPT1, MIF, SMC5, UQCC5, BID, NDUFS6, TMEM179B, SLK, IRF1, PCBP2, JADE2, CIMAP1B, PIK3CG, AMFR, USP7, ADAR, SHISA5, ADM, NCOA3, IFI27, TRIM8, HSPA5, PARP4, PPIB, PER1, HIF1A, CANX, RCSD1, NAPA, BST2, GAPDH, IL13RA1, CTSH, TMBIM4, IRF7, TOB1, NFKBIZ, RBM5, TMEM176A, ANAPC11, UBL5, HLA-DPB1, PAG1, FGL2, SLC44A2, COX5A, LILRB1, CAT, HIGD2A, G0S2, PDXK, RBL2, PFKL, TIAM1, SELENOK, DUSP6, MS4A6A, MRPL20, MTPN, DRAP1, U2SURP, PTMA, SLC2A6, TBCA, TMEM219, ATP5IF1, PPM1N, SCRN1, TRIR, CXCR4, KCTD20, IER2, NCF1, MSL2, EPRS1, CKB, EIF2S3, IDS, EIF4EBP2, BIN2, IFI30, ANKRD11, NBPF26, CERT1, CTCF, S100A11, CD47, SESTD1, UGGT1, ADGRE1, GPBAR1, ALDH1A1, ZC3H7A, ELOC, ATP5MF, RHOC, RHOQ, ITPKB, FTL, BAG6, TOP2B, AFTPH, GRB2, H6PD, ALDH3B1, KIDINS220, SYNCRIP, NARS1, PIK3R1, FIS1, NUCLEOLIN, MEFV, HLA-C, FPR1, DDX17, WAC, BTAF1, DENND5A, IFI44L, NENF, PLXNB2, SLC25A25, SIK3, ADA2, YWHAB, LPAR6, MAP4, IL16, TLR4, PGAM1, LSM5, BLTP1, COMMD6, AHCYL1, LGALS3BP, OSBPL11, GNB1, SULF2, GLG1, PNN, FOXN3, LTA4H, NHP2, CD93, IFIT1, CCL3L1, CCL3, GOLGB1, VSIR, VPS35, RAD21, ABHD2, STK17B, DIAPH1, DDX42, CSNK1G2, S100A4, PIM1, JPT1, ZNF652, CAB39, NCOA1, INPP4A, RBX1, IL10RA, APC, APOBEC3G, HNRNPD, MARCKS, SELENOW, TRMT1, MT1F, CYTH4, EIF3A, SBNO1, ARF6, FTH1, TANK, NICOL1, NAGK, TCN2, ATP6V0E1, PREX1, PTPN9, PTEN, FCGR3B, ARHGAP45, MCEMP1, DOCK5, CCDC88A, NDUFA1, HSP90B1, PNISR, H2AJ, YY1, ARHGEF6, VCAN, SMARCA4, SNRPF, MAPK1, CHST2, FNBP1, SF3B1, TCF25, EIF4G1, NDUFB4, IVD, POLD4, PRKCB, CD74, KRTCAP2, COMT, EIF3E, TAGLN, CCNL2, CTSD, CLIC1, COX8A, GIMAP1, U2AF1, NCF2, FLII, CREBBP, C1QA, AKAP11, SEC61B, TMEM258, SFMBT2, KDM2A, NR1D2, PLCL2, COX5B, PLEC, ENTPD4, TBL1XR1, SCLT1, WARS1, SFT2D2, SQSTM1, CYTH1, NUP62, RESF1, EMD, TSC22D3, ERBIN, FCGR1A, DNAJC13, MAPKAP1, CBFA2T3, AOAH, RSRP1, ATP1A1, SRRM2, CORO1A, CD81, RAB11FIP1, SF3B6, UBE2D1, BBLN, ARPC1B, EPSTI1, VSIG4, HNRNPA2B1, IER5, LSM7, OAS3, CMTM6, THRAP3, CDKN1B, WASHC1, MT1E, NOP53, IFI27L2, PIKFYVE, HSPA1A, MRPL57, CELF2, MAP3K3, NSD1, CALM3, HK1, TOMM5, HDLBP, GLMP, TBC1D1, POMP, TNFRSF8, NRIP1, PJA2, ACSL4, ST3GAL5, NFKBIA, ID1, IRS2, RMND5A, CSTB, CCNY, TACC1, KCMF1, TESC, ZNF638, SUB1, LPCAT2, HLA-DQA1, CHD1, STK24, CLEC4E, ZFR, ADGRE2, TALDO1, H1-0, LSM2, RETN, CD14, ARLN, MED13, UQCR10, PCM1, HSP90AB1, PIP4K2A, CNN2, APOBEC3A, WDR74, CFL1, TAOK3, TRMT112, LYN, HSPA8, TM9SF3, TMA7, SNRK, FAAP20, ANKRD17, HMOX1, ARFGEF1, ISG15, FGD2, HEG1, ROCK1, GNG5, ATP5MC3, WDR82, CRTAP, ACSL1, SRSF7, LRRK2, LUC7L3, RNASE1, MCUB, ADIPOR1, TMBIM6, ZBTB7A, IL6R, CST3, C11orf21, TCEA1, CPPED1, BPNT2, HRH2, CCNI, TMEM167A, MNDA, MAT2A, BCLAF1, COA3, CD52, CYSTM1, FMNL2, VAMP8, EAF1, RBM27, TRAPPC1, WDR11, KMT2E, EVL, RNF213, ATRX, DMXL2, AGPAT3, EGR1, HNRNPR, BCAS4, DBNDD2, SMARCC1, ZZEF1, ARID3A, CNOT6L, RASA3, OAS1, TXNDC17, KIAA0513, TAOK1, L3MBTL3, WAPL, MRPL52, PPARGC1B, ACTR2, ATP5PB, DYSF, NCOA4, EEF1D, EIF1, ID2, EPS8, NDUFB7, MYOF, RNF181, MRPS24, C18orf32, PPM1F, SEC61G, CD86, BAZ2A, NR3C1, SAXO6, ATP5F1B, CD68, CALM2, LILRA5, IRAG2, BTN3A2, TYROBP, ATP1B3, S100A6, FOLR3, JAML, CYBA, COX16, S100A10, PLCB2, EIF5, S100A9, OST4, GNB2, COPS9, ARHGDIA, RGS2, MGST1, ZFP36L1, ALDH2, SPN, BRD10, PTRHD1, PDP1, LAMTOR4, CYLD, UBR5, SARAF, XRCC6, ITGAM, DEDD2, CDKN1A, EIF2AK2, CNIH4, NXT1, ZNF292, RAPGEF1, TIMP1, PSMB9, PPP1R15A, ATP5MG, KNDC1, JUND, GGNBP2, RALB, CYFIP2, PHPT1, KGD4, IQGAP2, TLN1, MARCHF7, GPATCH2L, RTL8C, IPO7, NOP10, H1-4, NIN, TREM1, ANKRD13D, S100A8, UBE2Q1, RGS10, GRK2, SOD2, UQCRH, MAPKAPK2, CORO1C, EHBP1L1, SH3BGRL3, ICAM3, RAB37, SEM1, BACH1, PLEK, EHD1, NDUFA3, UQCR11, ELOB, CDK2AP1, SMCO4, JUN, CASP8, GBP2, PEA15, TRAPPC10, HLA-DRB5, MYO9B, NDUFA6, POLR2L, SFSWAP, GPATCH8, SNX9, MAPKAPK3, SAMHD1, ARL6IP5, RCOR1, DCAF7, SAT2, LGALS1, ARHGAP25, KDM5A, ARID4A, SHTN1, XPO1, CPM, HES4, LARP1, BRD2, CACUL1, GAPVD1, LCP1, RBM6, KARS1, TMEM154, CORO7, NFKBID, GPX4, ALDOA, ROMO1, BBX, HCST, RAB5IF, TAF7, KDELR1, TET2, ITGAL, SLAIN2, WASF2, ADAMTS2, NDUFA11, MATR3, JOSD2, STIM2, EIF4EBP1, VEZF1, PITPNM1, CMPK2, CDC42, PARP1, GCA, LY6E, CRYBG1, ADD1, SELENOF, EIF3C, TMC8, PBRM1, PGD, RABGAP1L, ATP5F1A, SLU7, PCYT1A, TCF7L2, DUSP1, OGFRL1, LILRB4, PLD3, HLA-DPA1, NAPRT, ESYT2, MIS18BP1, MYO1F, SON, VIM, ASGR1, ATP2B1, TERF2IP, KIAA0232, CCR1, BNIP2, RNF216, CTNNA1, SWAP70, MMP24OS, EEF2, SRGN, EIF3D, SNRNP200, SOCS3, HLA-DMA, STAT1, DUSP5, TUBA1B, UHMK1, NOTCH2, ULK2, LNPEP, SECTM1, GABARAP, NDUFB3, RAC1, NKTR, STAG2, CSF1R, PYCARD, CTSB, PPP1CB, CHD3, EIF3L, SELENOH, CHCHD10, ADD3, IFI6, PTBP3, ZNF385A, SIPA1L1, LARS1, FBXW7, FOXO1, INPP5D, SNN, CCL5, TUT7, PABPC4, FYN, ILF3, TECPR1, PKM, CUL3, COX7A2, WASHC4, MTF1, BRI3, PFN1, LSP1, MPEG1, BIRC3, MT1X, HLA-E, IQGAP1, PPP1R12C, COX4I1, SH2B3, ADAM10, CD36, ARPC5, MACF1, SMAP2, HYCC1, STK10, HSP90AA1, PRMT2IP, UBE2R2, SORT1, BAZ2B, LMO2, ELF1, CIRBP, MSN, RASSF4, EIF4B, LPGAT1, CYBB, C19orf53, RBM3, PID1, STAT6, NAAA, NRDC, NPC2, DDX6, CES1, TNFSF13B, CD48, UQCC2, FAU, CCSAP, RAP2B, CHCHD5, SPAG9, PGK1, COMMD7, HIPK3, HSPA9, NDUFB11, ZC3HAV1, GBP4, NDUFB9, NPL, FXR1, ZNF24, PLSCR1, HDAC1, ITGAX, IFITM2, TENT5A, NFATC2IP, TMIGD3, HIC1, PSEN1, BTK, MID1IP1, ST3GAL1, MRPS21, JUNB, NSA2, UBXN7, AHR, SPI1, GPX1, APOL3, ZEB2, PLAC8, AKAP9, PPDPF, ATP5PD, RACK1, TPR, CPT1A, VAV1, TTC3, TGOLN2, KLF3, TNFAIP2, GNS, PTPN1, ABRACL, PRR13, HNRNPU, CHD4, FNBP4, NEURL1, ANAPC16, VPS13C, IL1B, SMIM26, PDS5B, G3BP1, HIPK2, PSMB10, EPN1, ST6GAL1, LARP4B, MBP, SAP30, IFITM1, BHLHE40, LDHA, FCGRT, PLEKHO1, DENND3, MEGF9, S100A12, PMAIP1, ATOX1, FAM110A, PLBD1, UQCRB, MX1, UBE2Z, AGO1, SERPINB1, LYZ, C5AR1, PHC2, UPF1, DYNC1H1, RNASE6, SESN3, APOBEC3C, PIK3IP1, TRANK1, RIC1, BTN3A1, AQP9, ENO1, CSNK2B, MARCKSL1, SEPTIN9, FLT3, TNFRSF1B, ACTR3, HOOK3, HLA-DRB1, PSTPIP1, IQSEC1, EZR, ZFAND5, PIM3, PICALM, XIAP, DUSP2, CALHM6, DDIT4, ANXA2, TRAK1, NAP1L1, TUBA1A, CD4, EIF4A2, WNK1, CDC42SE2, ADGRE5, USP34, TPT1, METTL26, SCAF11, ZYX, FAM168B, XRN1, PAPOLA, SYNE1, C1orf162, GRN, NUFIP2, SLC11A1, ATP5MC1, HCFC1R1, ARPC1A, TYMP, CCDC88C, TAGAP, XPO6, UBE2G2, TIMM8B, MSL1, NIPBL, PUM2, KIAA0930, PRKDC, FKBP8, IL3RA, NBPF14, MED13L, PRPF38B, CAMK1D, ILRUN, FOS, VMA21, TNFSF13, UQCRQ, UNC119, SF3B2, PTPRC, PLEKHA2, CAP1, TMEM147, ANKRD12, TMEM256, EIF4G2, LPP, MYL12A, ZBTB4, PTPRE, NDUFA2, ZBTB43, CDKN2D, EP300, RBM25, ITSN2, CSF3R, VMO1, RIPOR2, MICAL1, SVIL, ATP5ME, TGFBI, HDGF, CX3CR1, CIAO2A, VPS53, FNIP2, MS4A7, ORAI2, PDCD6IP, MICOS10, KCTD12, INSIG1, HLA-F, CARD19, NDRG1, PHF20, IFITM3, RUNX3, FRYL, ATP5MK, LMNA, CD63, AP1S2, DOCK11, CD44, CAMKK2, CAPNS1, SNRPD2, CSDE1, TRIO, SOD1, ATL3, CAMK1, AURKAIP1, NAA38, PRDX5, PTPN12, DOCK8, PTGER4, FKBP5, KLF2, TBC1D10C, ZDHHC1, FUS, PPP4R3A, ACTB, HNMT, CBL, LFNG, IGF2R, ZFP36, ZBTB18, NFE2, SMARCC2, BICD2, CCNG2, APRT, HSBP1, NCOR1, BRD4, TBC1D8, NR4A2, SH3KBP1, HUWE1, BTG1, GRK3, PSAP, PTK2B, BPTF, RBM39, TXNIP, CTSC, ZKSCAN1, TNRC6B, EMILIN2, IFNGR2, VAMP5, OAZ1, STAB1, PPP1R12A, GBP5, JMJD1C, CNTRL, BIRC6, CTSA, ZFC3H1, COX7B, FAM107B, HACD4, IKZF1, LGALS3, BLVRB, ASH1L, BOD1L1, SETX, PABPC1, VASP, NBR1, RBM26, SCAND1, PHIP, ADNP, RFTN1, RRBP1, NUB1, PTGER2, DOCK2, PIK3AP1, ZFP36L2, KPNA4, IGFLR1, RAB1B, TRAPPC5, ATP5MJ, SETD2, TIMM13, IFI35, RHOB, RAB13, CDV3, CD163, ARPC4, CSGALNACT2, WSB1, HSPB1, OXSR1, PBXIP1, DYRK2, RAB11FIP4, HLA-DQB1, SORL1, LYST, ARGLU1, ISG20, FAM120A, ARF5, TRIP12, SLFN5, CMTM3, IL1R2, ACIN1, APLP2, SSH1, MAFB, CPVL, AHNAK, GNAS, MTARC1, RXRA, TNF, MVP, UBQLN1, DYNLL1, GNAI2, TMPO, STK4, SRSF5, PLXNC1, COX17, SIGLEC1, TCOF1, SENP6, RNF168, DYNLL2, DAZAP2, LRRFIP1, ALOX5AP, GPR155, HECA, DUSP23, NDUFB8, ST14, ATF4, FXYD5, SKIL, CD99, CD37, SP3, MXD4, PCBP1, KLF4, ZBTB1, H3-3A, RRAS, PDK4, RBIS, SELL, DDX46, ICAM2, CCT3, RBBP7, NDUFB2, MKRN1, ITGA4, FOSB, CCZ1, ARID4B, WDR83OS, RBP7, DCAF5, BTG2, MX2, NBEAL1, NME2, HADHA, OSBPL8, OTOF, LY96, OGA, XRCC5, NDUFS5, LIMD2, SLC25A36, OASL, TMSB10, FCGR3A, MAP4K4, ZNF703, CLU, RTN1, IFI44, SMG1, FLNA, PECAM1, HLA-DQA2, UBXN11, GAS7, OAS2, KIF5B, HP1BP3, TAX1BP1, SMARCA2, ARHGAP4, CCDC88B, OSER1, METRNL, CSTA, SMARCA5, SERINC1, ING1, CERKL, RHOG, FUOM, PAPSS2, TXN, MYH9, NINJ1, GLUL, NOLC1, ITCH, FABP5, VCL, APOL6, SUMO2, SERP1, ARID1A, PTP4A2, DDX5, CERK, SNX3, SPG11, KPNB1, ASAP1, OVCA2, CYTIP, UBE2L6, RALBP1, SPATS2L, HNRNPH1, ATP6V1F, PARL, SMC1A, THBS1, CSNK2A1, PRRC2C, ARRDC3, PTP4A3, AGTRAP, SETBP1, KMT2A, MBD2, PRDX1, HNRNPM, CUX1, MYL6, CD79B, SPINT2, CD83, EEF1G, FYB1, STK40, PPP2R5A, KAT6A, CHCHD2, PLD4, HLA-DMB, ARHGAP30, SRP14, CD1D, SSR4, YPEL2, PLP2, PSMA2, GBP1, SNX27, FKBP1A, NLRP1, SPEN, ZC3H13, MBNL1, CTBP2, MAP3K1, LAMTOR1, COX6A1, EFHD2, TES, UBC, COX6B1, SSH2, ADAM15, KDM7A, AP2S1, SET, CXXC5, HECTD1, HHEX, CAPG, SKAP2, LDLR, HEXIM1, FKBP15, MYADM, TKT, TSPAN14, UTRN, SLCO3A1, STMP1, NDUFB1, BAZ1B, TRIM14, TMC6, GOLGA3, DBI, NDUFS8, UBE2J1, NAIP, TNFAIP3, ATP5F1D, HLA-DRA, SELENOT, SLTM, ANKLE2, TLE5, NDUFC2, DNAJC15, FCN1, SOS1, RYBP, CDKN1C, SRSF11, DDX3X, PRDM2, CDK13, CREBRF, PFDN5, ERAP2, MS4A4A, SUPT16H, HSPE1, PPIA, BLOC1S1, SNX18, EEF1A1, MIEN1, ZDHHC7, SP1, ATP5MC2, IER3, COPE, SOS2, ZNF217, MTSS1, EMP3, FCER1G, CD300E, LYPD2, MTLN, KLF10, FOXP1
Column: DataSheet_2.xlsx-Table_S7-Gene
Caption: this study needed mechanical ventilation. The clinical characteristics of these patients are listed in **Table S1**  Click here for additional data file

Genes (502): CAPNS1, RALGPS2, COX5B, SARAF, FTL, DDX17, CDV3, S100A9, ATP5F1D, RAC2, PABPC1, CEP350, BTN3A2, BAX, ARPC4, GAS6, UQCR11, ATP5MG, CHCHD2, TBCA, IL10RA, SMARCC1, MPRIP, GAPDH, ITGB1, PTEN, EIF3A, PLEKHA2, TOMM5, PTPRC, SHFL, NSD1, BAZ1B, PPP1R16B, EEF2, WDR82, RNF213, FAM107B, PAXX, GNG7, LIMD2, HCLS1, XAF1, SPTBN1, RELB, NDUFV2, MYH9, ATP5MC3, PLAAT4, CD79A, KLF6, CYBA, SCAF11, NDUFA3, SUB1, CD81, ELOB, GOLGB1, ATP5F1C, NBPF10, TRIO, BST2, TRIR, CCNI, UQCR10, MIDEAS, FTH1, ZC3H13, SETX, VAMP2, ATP5IF1, IFNGR2, HLA-DOA, FAU, MED10, TBC1D9, LCP1, TAGLN2, HLA-DPB1, KLF13, ORAI2, MED13L, COX7A2, HINT1, PDS5A, TGOLN2, GLS, CDK13, FCMR, BCAS4, ANKRD12, TMSB10, EIF3C, S100A8, CDKN1B, TCOF1, WAC, MDM4, ELL2, TPI1, HLA-DPA1, USF2, AKAP9, NDUFB2, PRDX4, SRSF5, UQCRB, PARP14, NPIPA1, NAP1L1, NDUFA1, ARHGAP25, ACTR2, FCRL2, ILF3, CCND2, SOCS3, MLLT6, ATP5F1B, PCSK7, NDUFB8, POLD4, HLA-DQA2, PTP4A2, GNAS, SGK1, CHD7, TOP2B, MIF, EPB41, TNRC6B, ATP5MJ, COX7C, MYCBP2, PTPRCAP, SNU13, CCR2, SERF2, ATP5PB, JUND, NBPF26, JAK1, PSME2, CIRBP, UQCRFS1, TRANK1, KAT6A, FKBP8, FAM120A, NCOR1, CD52, COMMD6, SWAP70, HNRNPA1, NKTR, ACIN1, KIAA0040, SCRN1, STAT6, COX6B1, ATP13A3, DUSP1, RESF1, NOL7, NIN, RASGRP2, PPP1R15A, EIF5A, NPIPA7, CREBBP, ANKRD11, NLRP1, CSNK2B, SUMO2, COX6C, PSMA6, CYFIP2, PHF3, CRIP1, TMSB4X, RGS2, CYTH1, HLA-C, CHD2, RIPOR2, PET100, PSAP, LY6E, ZFP36, YY1, STRBP, S100A11, GOLGA8A, MBD2, YPEL3, SPEN, ATP5PD, ISG15, OST4, MS4A1, RBM3, CNTRL, FOXN3, TNFRSF1B, H4C3, MAP3K1, FAAP20, CSNK1G2, ATP5F1E, WHAMM, ARL4A, HLA-DRB1, COX6A1, ADGRE5, KDM5A, HMGN2, ARHGAP30, ADD3, PRDM2, ADD1, RAPGEF1, IFITM2, SRRM2, PLEKHO1, CAMK1D, OSBPL10, PABPC4, IRF7, HLA-DRA, SESN3, LTB, WNK1, H1-2, NAPSA, RNASEK, EIF1, TNFAIP8, ATP5MC2, TSC22D3, OAS3, NDUFB9, HNRNPD, ATP5MC1, PPP4R3B, NHP2, RTRAF, SAMD9L, SMCHD1, ITGB7, RSRP1, ATP5PF, CD69, GNG5, CTCF, PAX5, NFKBID, MKNK2, NICOL1, NIBAN3, SEC61G, ATP5MK, PEBP1, TNFSF10, ARPC3, SMC6, CFL1, OGT, CLIC1, BIN2, PSME1, COX5A, S1PR4, IFI6, BCL2, SETBP1, KMT2C, METTL26, EIF1AY, VCAN, CHD8, WASHC1, CD83, PRELID1, NOP10, AKAP13, SYNE2, RASGRP3, ABLIM1, DOCK11, TRAPPC1, GNAI2, STMP1, MZB1, HIGD2A, ATP5ME, DGKD, NUP58, CCNL2, NIPBL, SYK, PSMB10, HUWE1, ETS1, DIAPH1, EIF4G2, AHNAK, TLR10, TLN1, CORO1A, B4GALT1, PRRC2C, CD24, MPEG1, PELI1, TECPR1, RHOH, BLTP1, CCND3, STK38, RCSD1, ENTPD4, KRTCAP2, ARL4C, NOP53, MAP4K4, PPIB, XBP1, SNX3, GNB1, SP140, TMA7, CD74, RASSF2, SPN, IFI44L, SLC25A6, NME2, MYL12A, RHOQ, UTRN, BOD1L1, BAZ2A, FNBP1, ISG20, TYMP, TTC3, PLPP5, PCBP2, USP7, JADE2, RACK1, TCF4, POLR2L, PIP4K2A, IFI44, KMT2A, ZBP1, IER5, TAOK1, RBM5, PPP1CA, ZFP36L2, EIF3F, TCF3, BRD4, PTMA, BIRC3, SPOCK2, SLC38A1, HLA-E, IQSEC1, RBM26, MX1, UBTF, PRR13, AKNA, HSP90B1, DDX3X, TRA2A, HNRNPH1, HLA-DRB5, WDFY4, TMBIM4, GABARAP, NBEAL1, VPS51, ACTB, HSH2D, ROCK1, FOXP1, VPS13C, P2RX5, BTN3A1, USP34, EEF1G, MACF1, EHD1, NFKBIA, BPTF, SETD2, ARPC5, TMT1A, PMAIP1, EMP3, EML6, PDCD4, ARL6IP4, EEF1B2, ATF4, NOTCH2, SF3B1, S100A4, COXFA4, ENTPD1, LGALS1, EZR, MRPL52, CHD1, MCUB, RHOA, SH3BGRL3, GOLGA8B, NDUFB1, STK10, PLEC, BRD10, TAF7, HERC1, PBXIP1, EEF1A1, MARCHF9, NDUFB11, MYO9B, SEC61B, STK4, JUNB, DYNC1H1, COX7B, ATP2B1, DAZAP2, FCRL5, TMC8, MSN, DBI, PCM1, COX8A, REX1BD, IFITM1, FLNA, LSP1, TRAF3IP3, ROMO1, HLA-DMB, ATRX, PFN1, EIF4B, JMJD1C, JCHAIN, EVI2B, SQSTM1, EIF1B, HBB, JUN, PGGHG, MAP3K8, ASH1L, ATM, CHD4, CD37, UBB, PRDX2, ATP6V0C, EIF2AK2, SELENOH, CXXC5, ZFC3H1, PDE4B, PPP3CC, HLA-F, FKBP1A, IFI27, CHCHD10, STAT1, UCP2, ARF5, BTG1, IFITM3, TTN, BMP8B, TRIP12, ATP5MF, PRKCB, S100A10, TMEM258, VIM, PPIA, PRDX1, C12orf57, BTG2, ELK4, PPDPF, PPP1R9B
Column: DataSheet_2.xlsx-Table_S9-Gene
Caption: this study needed mechanical ventilation. The clinical characteristics of these patients are listed in **Table S1**  Click here for additional data file

Paper: PMC8079812
